Paper: PMC3002344
Gene lists read by software from the paper's tables and supplementary files (Rummagene). Names were converted to human gene symbols, whatever the organism studied; row order is not kept.

Column: 1471-2369-11-31.nxml--Unnamed_4
Caption: To evaluate EMT in human HK-**2**  OligonucleotidesACAGTGTTGGCTTGTCAGGCCCGAAGATCCGACAAGCTC
Genes (8): GLS, GGT1, SFXN1, QPCT, GUCY2C, MPG, CGA, AGA
